Paper: PMC8476601
Source: Rummagene, which extracts columns of genes from supplementary tables. Genes are given as human symbols even where the study used another organism, and not in the table's order.

Column: 41598_2021_Article_98512.nxml--Menstrual_cycle_phases
Caption: estrogen, progesterone (P4), which affects transcription genes (e.g. Ihh, Ptch, Ekpb52), MMPs (MMP-2/9), cytokines (IL-6/8/**1**)  Activity of MMPs during reproductive cycle of women; minimal activity: +, moderate activity: ++/+++, strong activity: ++++46ProteinsEarlyMMP-1MMP-2MMP-3MMP-7MMP-8MMP-9MMP-10MMP-11MMP-12MMP-14MMP-15MMP-16MMP-19MMP-26
Genes (11): MMP10, MMP12, MMP14, MMP15, MMP16, MMP2, MMP26, MMP3, MMP7, MMP8, MMP9
